Paper: PMC10809641 (part 4 of 5)
Source: Rummagene, which extracts columns of genes from supplementary tables. Genes are given as human symbols even where the study used another organism, and not in the table's order.

Column: DataSheet3.pdf-287-OR7E47P
Genes (45): LTO1 OR7G1 OR7G2 OR8A1 OR8B12 OR8B2 OR8B3 OR8B4 OR8B8 OR8D1 OR8D2 OR8D4 OR8G1 OR8G5 OR8H1 OR8H2 OR8J3 OR8K3 OR8K5 OR8S1 OR8U8 OR9A2 OR9A4 OR9G4 OR9K2 OR9Q1 OR9Q2 ORAI1 ORAI2 ORAI3 ORC1 ORC2 ORC3 ORC5 ORC6 ORM1 ORMDL3 OS9 OSBP OSBP2 OSBPL10 OSBPL11 OSBPL1A OSBPL2 OSBPL3

Column: DataSheet3.pdf-288-OSBPL5
Genes (45): OSBPL6 OSBPL8 OSBPL9 OSCAR OSCP1 OSER1 OSGEP OSGEPL1 OSGIN1 OSGIN2 OSMR OSR1 OSR2 OST4 OSTC OSTF1 OSTM1 OSTN OTC OTOA OTOF OTOG OTOGL OTOL1 OTOP1 OTOP2 OTOP3 OTOR OTOS OTP OTUB1 OTUB2 OTUD1 OTUD3 OTUD4 OTUD5 OTUD6A OTUD6B OTUD7A OTUD7B OTULIN OTX1 OTX2 SLC51A SLC51B

Column: DataSheet3.pdf-289-OTX2-AS1
Genes (44): OVCA2 OVCH1 OVCH2 OVGP1 OVOL1 OVOL2 OXA1L OXCT1 OXCT2 OXER1 OXGR1 OXLD1 OXNAD1 OXR1 OXSM OXSR1 OXT OXTR P2RX1 P2RX2 P2RX3 P2RX4 P2RX5 P2RX6 P2RX7 P2RY1 P2RY10 P2RY12 P2RY14 P2RY2 P2RY4 P2RY6 P3H1 P3H2 P3H3 P3H4 P4HA1 P4HA2 P4HA3 P4HB P4HTM PA2G4 PAAF1 PABPC1

Column: DataSheet3.pdf-290-PABPC1L
Genes (45): PABPC1L2A PABPC1L2B PABPC4 PABPN1 PABPN1L PACRG PACS1 PACS2 PACSIN1 PACSIN2 PACSIN3 PADI1 PADI2 PADI3 PADI4 PADI6 PAEP PAF1 PAFAH1B1 PAFAH1B2 PAFAH1B3 PAFAH2 PAG1 PAGE1 PAGE2 PAGE2B PAGE3 PAGE4 PAGE5 PAGR1 PAH PAICS PAIP1 PAIP2 PAIP2B PAK1 PAK2 PAK3 PAK4 PAK5 PAK6 PALB2 PALD1 PALLD PALM

Column: DataSheet3.pdf-291-PALM2
Genes (45): ACP7 PALM2AKAP2 PALM3 PALMD PAM PAM16 PAMR1 PAN2 PAN3 PANK1 PANK2 PANK3 PANK4 PANX1 PANX2 PANX3 PAOX PAPLN PAPOLA PAPOLB PAPOLG PAPPA PAPPA2 PAPSS1 PAPSS2 PAQR3 PAQR4 PAQR5 PAQR6 PAQR7 PAQR8 PAQR9 PARD3 PARD3B PARD6A PARD6B PARD6G PARG PARK7 PARL PARM1 PRKN TENT2 TENT4A TENT4B

Column: DataSheet3.pdf-292-PARN
Genes (46): PARP1 PARP10 PARP11 PARP12 PARP14 PARP15 PARP16 PARP2 PARP3 PARP4 PARP6 PARP8 PARP9 PARPBP PARS2 PARVA PARVB PARVG PASD1 PASK PATE1 PATE2 PATE3 PATL1 PATL2 PATZ1 PAWR PAX1 PAX2 PAX3 PAX4 PAX5 PAX6 PAX7 PAX8 PAX9 PAXBP1 PAXIP1 PBK PBLD PBRM1 PBX1 PBX2 PBX3 PBX4 PBXIP1

Column: DataSheet3.pdf-293-PC
Genes (38): CDHR1 CDHR2 PCBD1 PCBD2 PCBP2 PCBP3 PCBP4 PCCA PCCB PCDH1 PCDH10 PCDH11X PCDH11Y PCDH12 PCDH15 PCDH17 PCDH18 PCDH19 PCDH20 PCDH7 PCDH8 PCDH9 PCDHA1 PCDHA10 PCDHA11 PCDHA12 PCDHA13 PCDHA2 PCDHA3 PCDHA4 PCDHA5 PCDHA6 PCDHA7 PCDHA8 PCDHA9 PCDHAC1 PCDHAC2 PCDHB1

Column: DataSheet3.pdf-294-PCDHB10
Genes (42): CFAP221 PCDHB11 PCDHB12 PCDHB13 PCDHB14 PCDHB15 PCDHB16 PCDHB2 PCDHB3 PCDHB4 PCDHB5 PCDHB6 PCDHB7 PCDHB8 PCDHB9 PCDHGA1 PCDHGA10 PCDHGA11 PCDHGA2 PCDHGA3 PCDHGA4 PCDHGA5 PCDHGA6 PCDHGA7 PCDHGA8 PCDHGA9 PCDHGB1 PCDHGB3 PCDHGB4 PCDHGB5 PCDHGB7 PCDHGC3 PCDHGC5 PCED1A PCED1B PCF11 PCGF1 PCGF2 PCGF3 PCGF5 PCGF6 PCID2

Column: DataSheet3.pdf-295-PCIF1
Genes (44): PCK1 PCK2 PCLO PCM1 PCMT1 PCMTD1 PCMTD2 PCNA PCNP PCNT PCNX1 PCNX2 PCNX3 PCNX4 PCOLCE PCOLCE2 PCP2 PCP4 PCP4L1 PCSK1 PCSK1N PCSK2 PCSK4 PCSK5 PCSK6 PCSK7 PCSK9 PCTP PCYOX1 PCYOX1L PCYT1A PCYT1B PCYT2 PDAP1 PDCD1 PDCD10 PDCD1LG2 PDCD2 PDCD2L PDCD5 PDCD6 PDCD7 PDCL PDCL2

Column: DataSheet3.pdf-296-PDCL3
Genes (48): PDE10A PDE11A PDE12 PDE1A PDE1B PDE1C PDE2A PDE3A PDE3B PDE4A PDE4B PDE4C PDE4D PDE4DIP PDE5A PDE6A PDE6B PDE6C PDE6D PDE6G PDE6H PDE7A PDE7B PDE8A PDE8B PDE9A PDF PDGFA PDGFB PDGFC PDGFD PDGFRA PDGFRB PDGFRL PDHA1 PDHA2 PDHB PDHX PDIA2 PDIA3 PDIA4 PDIA5 PDIA6 PDIK1L PDILT PDK1 PDK2 PDK3

Column: DataSheet3.pdf-297-PDLIM1
Genes (46): ECI2 NHERF4 PDLIM2 PDLIM3 PDLIM4 PDLIM5 PDLIM7 PDP1 PDP2 PDPK1 PDPN PDPR PDRG1 PDS5A PDS5B PDSS1 PDSS2 PDX1 PDXDC1 PDXK PDXP PDYN PDZD2 PDZD4 PDZD7 PDZD8 PDZD9 PDZK1 PDZRN3 PDZRN4 PEA15 PEAK1 PEAR1 PEBP1 PEBP4 PECAM1 PECR PEF1 PEG10 PEG3 PELI1 PELI2 PELI3 PELO PELP1 PEMT

Column: DataSheet3.pdf-298-PENK
Genes (48): GATB PEPD PER1 PER3 PERM1 PERP PES1 PET117 PEX1 PEX10 PEX11B PEX11G PEX12 PEX13 PEX14 PEX16 PEX19 PEX2 PEX26 PEX3 PEX5 PEX5L PEX6 PEX7 PF4 PF4V1 PFAS PFDN1 PFDN2 PFDN4 PFDN5 PFDN6 PFKFB1 PFKFB2 PFKFB3 PFKFB4 PFKL PFKP PFN1 PFN2 PFN3 PFN4 PGA3 PGA5 PGAM1 PGAM2 PGAM4 PGAM5

Column: DataSheet3.pdf-299-PGAP1
Genes (46): CPQ JADE1 JADE2 PGAP2 PGAP3 PGBD1 PGBD2 PGBD3 PGBD4 PGBD5 PGC PGD PGF PGGT1B PGK1 PGLS PGLYRP1 PGLYRP2 PGLYRP4 PGM1 PGM2 PGM2L1 PGM5 PGPEP1 PGPEP1L PGR PGRMC1 PGRMC2 PGS1 PHACTR1 PHACTR2 PHACTR3 PHACTR4 PHAX PHB1 PHB2 PHC1 PHC2 PHC3 PHEX PHF1 PHF11 PHF12 PHF13 PHF14 PHF19

Column: DataSheet3.pdf-300-PHF2
Genes (47): PHF20 PHF20L1 PHF21A PHF21B PHF23 PHF24 PHF3 PHF5A PHF6 PHF7 PHF8 PHGDH PHGR1 PHIP PHKA1 PHKA2 PHKB PHKG1 PHLDA1 PHLDA2 PHLDA3 PHLDB1 PHLDB2 PHLDB3 PHLPP1 PHLPP2 PHOSPHO1 PHOSPHO2 PHOSPHO2-KLHL23 PHOX2A PHOX2B PHPT1 PHRF1 PHTF1 PHTF2 PHYH PHYHD1 PHYHIP PHYHIPL PHYKPL PI15 PI16 PI3 PI4K2A PI4K2B PI4KA PI4KB

Column: DataSheet3.pdf-301-PIANP
Genes (48): CIMAP3 PIAS1 PIAS2 PIAS3 PIAS4 PIBF1 PICALM PICK1 PID1 PIDD1 PIEZO1 PIEZO2 PIF1 PIGA PIGBOS1 PIGC PIGF PIGG PIGH PIGK PIGL PIGM PIGN PIGO PIGP PIGQ PIGR PIGS PIGT PIGU PIGV PIGW PIGX PIGY PIGZ PIH1D1 PIK3AP1 PIK3C2A PIK3C2B PIK3C2G PIK3C3 PIK3CA PIK3CB PIK3CD PIK3CG PIK3IP1 PIK3R1 PIK3R2

Column: DataSheet3.pdf-302-PIK3R3
Genes (46): GSAP PIK3R4 PIK3R5 PIK3R6 PIKFYVE PILRA PILRB PIM2 PIM3 PIN1 PIN4 PINK1 PINLYP PINX1 PIP PIP4K2A PIP4K2B PIP4K2C PIP5K1A PIP5K1B PIP5K1C PIP5KL1 PIPOX PIR PIRT PISD PITHD1 PITPNA PITPNB PITPNC1 PITPNM1 PITPNM2 PITPNM3 PITRM1 PITX1 PITX2 PITX3 PIWIL1 PIWIL2 PIWIL3 PIWIL4 PJA1 PJA2 PKD1 PKD1L1 PKD1L2

Column: DataSheet3.pdf-303-PKD1L3
Genes (46): OOSP2 PKD2 PKD2L1 PKD2L2 PKDCC PKDREJ PKHD1 PKHD1L1 PKIA PKIB PKIG PKLR PKM PKMYT1 PKN1 PKN2 PKN3 PKNOX1 PKNOX2 PKP1 PKP2 PKP4 PLA1A PLA2G12A PLA2G12B PLA2G15 PLA2G1B PLA2G2A PLA2G2C PLA2G2D PLA2G2E PLA2G2F PLA2G3 PLA2G4A PLA2G4C PLA2G4D PLA2G4E PLA2G4F PLA2G5 PLA2G6 PLA2G7 PLA2R1 PLAA PLAAT3 PLAC1 STMP1

Column: DataSheet3.pdf-304-PLAC2
Genes (43): BLOC1S6 PLAC8 PLAC8L1 PLAC9 PLAG1 PLAGL1 PLAGL2 PLAT PLAU PLB1 PLBD1 PLBD2 PLCB1 PLCB2 PLCB3 PLCB4 PLCD1 PLCD3 PLCD4 PLCE1 PLCG1 PLCG2 PLCH1 PLCH2 PLCL1 PLCL2 PLCXD2 PLCXD3 PLCZ1 PLD1 PLD2 PLD3 PLD4 PLD5 PLD6 PLEC PLEK PLEK2 PLEKHA1 PLEKHA2 PLEKHA3 PLEKHA4 PLEKHA5

Column: DataSheet3.pdf-305-PLEKHA6
Genes (45): KIZ PLEKHA7 PLEKHA8 PLEKHB1 PLEKHB2 PLEKHD1 PLEKHF1 PLEKHF2 PLEKHG1 PLEKHG2 PLEKHG3 PLEKHG4 PLEKHG4B PLEKHG5 PLEKHG6 PLEKHG7 PLEKHH1 PLEKHH2 PLEKHH3 PLEKHJ1 PLEKHM1 PLEKHM2 PLEKHM3 PLEKHN1 PLEKHO1 PLEKHO2 PLEKHS1 PLG PLGLB2 PLGRKT PLIN1 PLIN2 PLIN3 PLIN4 PLIN5 PLK1 PLK2 PLK3 PLK5 PLLP PLOD1 PLOD2 PLOD3 PLP1 PLP2

Column: DataSheet3.pdf-306-PLRG1
Genes (45): BPIFA1 PLS1 PLSCR2 PLSCR3 PLSCR4 PLSCR5 PLTP PLVAP PLXDC1 PLXDC2 PLXNA1 PLXNA2 PLXNA3 PLXNA4 PLXNB1 PLXNB2 PLXNB3 PLXNC1 PLXND1 PM20D1 PM20D2 PMAIP1 PMEL PMEPA1 PMF1 PMFBP1 PML PMM1 PMM2 PMP2 PMP22 PMPCA PMPCB PMS1 PMS2 PMVK PNCK PNISR PNKD PNKP PNLDC1 PNLIP PNLIPRP1 PNLIPRP2 PNLIPRP3

Column: DataSheet3.pdf-307-PNMA1
Genes (49): PNMA2 PNMA3 PNMA5 PNMA8A PNMA8B PNMT PNN PNO1 PNOC PNP PNPLA1 PNPLA2 PNPLA3 PNPLA4 PNPLA5 PNPLA6 PNPLA7 PNPLA8 PNPO PNPT1 PNRC1 PNRC2 POC1A POC1B POC5 PODN PODNL1 PODXL PODXL2 POF1B POFUT1 POFUT2 POGK POGLUT1 POGZ POLA1 POLA2 POLB POLD1 POLD2 POLD3 POLD4 POLDIP2 POLDIP3 POLE POLE2 POLE3 POLE4 POLG

Column: DataSheet3.pdf-308-POLG2
Genes (45): POLH POLI POLK POLL POLM POLN POLQ POLR1A POLR1B POLR1C POLR1D POLR2A POLR2B POLR2C POLR2D POLR2E POLR2F POLR2G POLR2H POLR2K POLR2L POLR2M POLR3A POLR3B POLR3C POLR3D POLR3E POLR3G POLR3GL POLR3H POLR3K POLRMT POM121 POM121C POM121L12 POM121L2 POMC POMGNT1 POMGNT2 POMP POMT1 POMT2 POMZP3 PON1 TENT4A

Column: DataSheet3.pdf-309-PON2
Genes (45): PLPP1 PLPP2 PLPP3 PLPP4 PLPP5 PLPP7 PON3 POP1 POP4 POP5 POP7 POPDC2 POPDC3 POR POSTN POT1 POTEA POTEC POTEF POTEG POTEJ POU1F1 POU2AF1 POU2F1 POU2F2 POU2F3 POU3F1 POU3F2 POU3F3 POU4F1 POU4F2 POU4F3 POU5F1 POU5F1B POU6F1 POU6F2 PPA1 PPA2 PPAN-P2RY11 PPARA PPARD PPARG PPARGC1A PPARGC1B PPAT

Column: DataSheet3.pdf-310-PPBP
Genes (47): LRR1 PPCDC PPCS PPDPF PPEF1 PPEF2 PPFIA1 PPFIA2 PPFIA3 PPFIA4 PPFIBP1 PPFIBP2 PPHLN1 PPIAL4A PPIAL4G PPIB PPIC PPID PPIF PPIG PPIH PPIL1 PPIL2 PPIL3 PPIL4 PPIL6 PPIP5K2 PPL PPM1A PPM1D PPM1E PPM1F PPM1G PPM1H PPM1J PPM1K PPM1L PPM1M PPM1N PPME1 PPOX PPP1CA PPP1CB PPP1CC PPP1R10 PPP1R11 PPP1R12A

Column: DataSheet3.pdf-311-PPP1R12B
Genes (47): PPP1R12C PPP1R13B PPP1R13L PPP1R14A PPP1R14B PPP1R14C PPP1R14D PPP1R15A PPP1R15B PPP1R16A PPP1R16B PPP1R17 PPP1R1A PPP1R1B PPP1R1C PPP1R2 PPP1R21 PPP1R26 PPP1R27 PPP1R2B PPP1R2C PPP1R37 PPP1R3A PPP1R3B PPP1R3C PPP1R3E PPP1R3F PPP1R3G PPP1R42 PPP1R7 PPP1R8 PPP1R9A PPP1R9B PPP2CA PPP2CB PPP2R1A PPP2R1B PPP2R2A PPP2R2B PPP2R2C PPP2R2D PPP2R3A PPP2R3C PPP2R5A PPP2R5B PTPA SAXO4

Column: DataSheet3.pdf-312-PPP2R5C
Genes (42): DESI1 PPP2R5D PPP2R5E PPP3CA PPP3CB PPP3CC PPP3R1 PPP3R2 PPP4C PPP4R1 PPP4R2 PPP4R3A PPP4R4 PPP5C PPP6C PPP6R1 PPP6R2 PPP6R3 PPRC1 PPT1 PPT2 PPTC7 PPWD1 PPY PRAC1 PRAC2 PRAF2 PRAG1 PRAM1 PRAME PRAMEF1 PRAMEF11 PRAMEF12 PRAMEF2 PRAMEF20 PRAMEF4 PRAMEF6 PRAP1 PRB1 SLC66A1 SLC66A2 SLC66A3

Column: DataSheet3.pdf-313-PRB3
Genes (44): HELZ2 PRB4 PRC1 PRCC PRCD PRCP PRDM1 PRDM10 PRDM11 PRDM12 PRDM13 PRDM14 PRDM15 PRDM16 PRDM2 PRDM4 PRDM5 PRDM6 PRDM7 PRDM8 PRDM9 PRDX1 PRDX2 PRDX3 PRDX4 PRDX5 PRDX6 PREB PRELID2 PRELP PREP PREPL PREX1 PREX2 PRF1 PRG2 PRG3 PRG4 PRH2 PRICKLE1 PRICKLE2 PRICKLE3 PRICKLE4 URAD

Column: DataSheet3.pdf-314-PRIM1
Genes (43): CAVIN3 PRIM2 PRIMA1 PRIMPOL PRKAA1 PRKAA2 PRKAB1 PRKAB2 PRKACA PRKACB PRKACG PRKAG1 PRKAG2 PRKAG3 PRKAR1A PRKAR1B PRKAR2A PRKAR2B PRKCA PRKCB PRKCD PRKCE PRKCG PRKCH PRKCI PRKCQ PRKCSH PRKCZ PRKD1 PRKD2 PRKD3 PRKDC PRKG1 PRKG2 PRKRA PRKRIP1 PRKX PRLH PRLHR PRLR PRM1 PRM2 THAP12

Column: DataSheet3.pdf-315-PRM3
Genes (41): OPRPN PLPBP PRMT1 PRMT2 PRMT3 PRMT5 PRMT6 PRMT7 PRMT8 PRMT9 PRND PRNP PROC PROCA1 PROCR PRODH PRODH2 PROK1 PROK2 PROKR1 PROKR2 PROM1 PROM2 PROP1 PROSER1 PROSER2 PROSER3 PROX1 PROX2 PROZ PRP4K PRPF18 PRPF19 PRPF3 PRPF31 PRPF38B PRPF39 PRPF4 PRPF40A PRPF40B PRPF6

Column: DataSheet3.pdf-316-PRPF8
Genes (45): PRPH PRPH2 PRPS1 PRPS1L1 PRPS2 PRPSAP1 PRPSAP2 PRR11 PRR12 PRR13 PRR14 PRR14L PRR15 PRR15L PRR16 PRR18 PRR19 PRR20A PRR22 PRR23A PRR23B PRR23C PRR3 PRR30 PRR32 PRR35 PRR36 PRR4 PRR5 PRR5-ARHGAP8 PRR5L PRR7 PRR9 PRRC1 PRRC2B PRRC2C PRRG1 PRRG2 PRRT1 PRRT2 PRRT3 PRRT4 PRRX1 PRRX2 PRSS1

Column: DataSheet3.pdf-317-PRSS12
Genes (45): PRSS16 PRSS21 PRSS22 PRSS23 PRSS27 PRSS3 PRSS33 PRSS35 PRSS36 PRSS37 PRSS41 PRSS48 PRSS50 PRSS55 PRSS56 PRSS8 PRTFDC1 PRTG PRTN3 PRUNE2 PRX PSAP PSAPL1 PSAT1 PSCA PSD PSD2 PSD3 PSD4 PSEN1 PSEN2 PSENEN PSG1 PSG2 PSG3 PSG4 PSG6 PSG8 PSG9 PSIP1 PSKH1 PSKH2 PSMA1 PSMA2 PSMA3

Column: DataSheet3.pdf-318-PSMA3-AS1
Genes (46): PSMA4 PSMA5 PSMA6 PSMA7 PSMA8 PSMB1 PSMB10 PSMB11 PSMB2 PSMB3 PSMB5 PSMB6 PSMB7 PSMB8 PSMB9 PSMC1 PSMC2 PSMC3IP PSMC4 PSMC5 PSMC6 PSMD1 PSMD10 PSMD11 PSMD12 PSMD13 PSMD14 PSMD2 PSMD3 PSMD4 PSMD5 PSMD6 PSMD7 PSMD8 PSMD9 PSME1 PSME2 PSME3 PSME4 PSMF1 PSMG1 PSMG2 PSMG3 PSMG4 PSORS1C1 PSPC1

Column: DataSheet3.pdf-319-PSPH
Genes (48): DISP3 PSPN PSRC1 PSTK PSTPIP1 PSTPIP2 PTAFR PTAR1 PTBP1 PTBP2 PTBP3 PTCD1 PTCD2 PTCD3 PTCH1 PTCH2 PTCHD1 PTCHD3 PTCHD4 PTCRA PTDSS1 PTDSS2 PTEN PTER PTF1A PTGDR PTGDR2 PTGDS PTGER1 PTGER2 PTGER3 PTGER4 PTGES PTGES2 PTGES3 PTGES3L-AARSD1 PTGFR PTGFRN PTGIR PTGIS PTGR1 PTGR2 PTGS1 PTGS2 PTH1R PTH2 PTH2R PTHLH

Column: DataSheet3.pdf-320-PTK2
Genes (47): HACD1 HACD2 HACD3 PTK2B PTK6 PTK7 PTMA PTMS PTN PTOV1 PTP4A1 PTP4A2 PTP4A3 PTPDC1 PTPMT1 PTPN1 PTPN11 PTPN12 PTPN13 PTPN14 PTPN18 PTPN2 PTPN21 PTPN22 PTPN23 PTPN3 PTPN4 PTPN5 PTPN6 PTPN9 PTPRA PTPRB PTPRC PTPRCAP PTPRD PTPRE PTPRF PTPRG PTPRH PTPRJ PTPRK PTPRM PTPRN PTPRN2 PTPRO PTPRQ PTPRR

Column: DataSheet3.pdf-321-PTPRS
Genes (43): CAVIN1 NECTIN1 NECTIN2 NECTIN3 NECTIN4 PEX2 PTPRT PTPRU PTPRZ1 PTRH1 PTRH2 PTRHD1 PTS PTTG1 PTTG1IP PTX3 PUF60 PUM1 PUM2 PURA PURB PURG PUS1 PUS10 PUS3 PUS7 PUS7L PUSL1 PVALB PVR PWP1 PWP2 PWWP2A PWWP2B PXDN PXDNL PXK PXMP2 PXMP4 PXN PXT1 PXYLP1 PYCARD

Column: DataSheet3.pdf-322-PYCR1
Genes (47): PYCR2 PYCR3 PYGB PYGL PYGM PYGO1 PYGO2 PYHIN1 PYROXD1 PYROXD2 PYY PZP QDPR QKI QPCT QPCTL QPRT QRFP QRFPR QRICH1 QRICH2 QRSL1 QSER1 QSOX1 QSOX2 QTRT1 QTRT2 R3HCC1 R3HCC1L R3HDM1 R3HDM2 R3HDM4 R3HDML RAB10 RAB11A RAB11B RAB11FIP1 RAB11FIP2 RAB11FIP3 RAB11FIP4 RAB11FIP5 RAB12 RAB13 RAB14 RAB15 RAB17 RAB18

Column: DataSheet3.pdf-323-RAB19
Genes (48): RAB1A RAB1B RAB20 RAB21 RAB22A RAB23 RAB26 RAB27A RAB27B RAB28 RAB29 RAB2A RAB2B RAB30 RAB31 RAB32 RAB33A RAB33B RAB34 RAB35 RAB36 RAB37 RAB38 RAB39A RAB39B RAB3B RAB3C RAB3D RAB3GAP1 RAB3GAP2 RAB3IL1 RAB3IP RAB40A RAB40B RAB40C RAB41 RAB42 RAB43 RAB44 RAB4A RAB4B RAB5A RAB5B RAB5C RAB6A RAB6B RAB6C RAB7A

Column: DataSheet3.pdf-324-RAB7L1
Genes (44): IFT22 IFT27 RAB8A RAB8B RAB9B RABAC1 RABEP1 RABEP2 RABEPK RABGAP1 RABGAP1L RABGEF1 RABGGTA RABGGTB RABIF RABL3 RABL6 RAC1 RAC2 RAC3 RACGAP1 RAD1 RAD17 RAD18 RAD21 RAD21L1 RAD23A RAD23B RAD50 RAD51 RAD51AP2 RAD51B RAD51C RAD51D RAD52 RAD54B RAD54L RAD54L2 RAD9A RAD9B RADIL RAE1 RAET1E RAET1G

Column: DataSheet3.pdf-325-RAET1K
Genes (45): RAF1 RAG1 RAG2 RAI1 RAI14 RAI2 RALA RALB RALBP1 RALGAPA1 RALGAPA2 RALGAPB RALGDS RALGPS1 RALGPS2 RALY RALYL RAMP1 RAMP2 RAMP3 RAN RANBP1 RANBP10 RANBP17 RANBP2 RANBP3 RANBP3L RANBP6 RANBP9 RANGAP1 RANGRF RAP1A RAP1B RAP1GAP RAP1GAP2 RAP1GDS1 RAP2A RAP2B RAP2C RAPGEF1 RAPGEF2 RAPGEF3 RAPGEF4 RAPGEF5 SLC50A1

Column: DataSheet3.pdf-326-RAPGEF6
Genes (45): PLAAT4 RAPGEFL1 RAPSN RARA RARB RARG RARRES1 RARRES2 RARS2 RASA1 RASA2 RASA3 RASAL1 RASAL2 RASAL3 RASD1 RASD2 RASEF RASGEF1A RASGEF1B RASGEF1C RASGRF1 RASGRF2 RASGRP1 RASGRP2 RASGRP3 RASGRP4 RASIP1 RASL10A RASL10B RASL11A RASL11B RASL12 RASSF1 RASSF10 RASSF2 RASSF3 RASSF4 RASSF5 RASSF6 RASSF7 RASSF8 RASSF9 RAVER1 RAVER2

Column: DataSheet3.pdf-327-RAX
Genes (48): RB1 RB1CC1 RBAK RBBP4 RBBP5 RBBP6 RBBP7 RBBP8 RBBP9 RBCK1 RBFA RBFOX1 RBFOX2 RBFOX3 RBKS RBL1 RBL2 RBM10 RBM12 RBM12B RBM14 RBM15 RBM15B RBM17 RBM18 RBM19 RBM20 RBM22 RBM23 RBM24 RBM25 RBM26 RBM27 RBM28 RBM3 RBM33 RBM34 RBM38 RBM39 RBM4 RBM41 RBM42 RBM43 RBM44 RBM45 RBM46 RBM47 SCAF8

Column: DataSheet3.pdf-328-RBM4B
Genes (47): NELFE RBFOX2 RBM5 RBM6 RBM8A RBMS1 RBMS2 RBMS3 RBMX RBMX2 RBMXL1 RBMXL3 RBP1 RBP3 RBP4 RBP5 RBP7 RBPJ RBPJL RBPMS RBPMS2 RBX1 RC3H2 RCAN1 RCAN2 RCAN3 RCBTB1 RCBTB2 RCC1 RCC2 RCCD1 RCE1 RCHY1 RCL1 RCN2 RCN3 RCOR1 RCOR2 RCOR3 RCSD1 RCVRN RD3 RDH10 RDH11 RDH12 RDH13 RDH14

Column: DataSheet3.pdf-329-RDH16
Genes (46): RDH8 RDM1 RDX REC8 RECK RECQL4 RECQL5 REEP1 REEP2 REEP3 REEP5 REEP6 REG1A REG1B REG3A REG3G REG4 REL RELA RELB RELL1 RELL2 RELN RELT REM1 REM2 REN RENBP REP15 REPIN1 REPS1 REPS2 RER1 RERE RERG RESP18 REST RET RETN RETNLB RETSAT REV1 REV3L REXO1 REXO2 REXO4

Column: DataSheet3.pdf-330-RFC1
Genes (47): ARHGEF28 COP1 RFC2 RFC3 RFC4 RFC5 RFESD RFFL RFK RFNG RFPL2 RFPL3 RFPL4AL1 RFPL4B RFT1 RFTN1 RFTN2 RFWD3 RFX1 RFX2 RFX3 RFX4 RFX5 RFX6 RFX7 RFX8 RFXANK RFXAP RGCC RGL1 RGL2 RGL3 RGL4 RGMA RGMB RGN RGP1 RGPD1 RGPD5 RGPD8 RGR RGS10 RGS11 RGS12 RGS13 TRMT10A TRMT10C

Column: DataSheet3.pdf-331-RGS14
Genes (49): RGS16 RGS17 RGS2 RGS20 RGS22 RGS3 RGS4 RGS5 RGS6 RGS7 RGS7BP RGS8 RGS9 RGS9BP RGSL1 RHBDD1 RHBDD2 RHBDD3 RHBDF1 RHBDF2 RHBDL1 RHBDL2 RHBDL3 RHBG RHCE RHCG RHD RHEB RHEBL1 RHO RHOA RHOB RHOBTB1 RHOBTB2 RHOBTB3 RHOC RHOD RHOF RHOG RHOH RHOJ RHOQ RHOT1 RHOT2 RHOU RHOV RHPN1 RHPN2 RIBC1

Column: DataSheet3.pdf-332-RIBC2
Genes (49): ARHGAP32 ARHGAP44 CARMIL2 RIC1 RIC3 RIC8A RIC8B RICTOR RIF1 RIIAD1 RILP RILPL1 RILPL2 RIMBP2 RIMKLA RIMKLB RIMS1 RIMS2 RIMS3 RIMS4 RIN1 RIN2 RIN3 RING1 RINL RINT1 RIOK1 RIOK2 RIOK3 RIPK1 RIPK3 RIPK4 RIPPLY1 RIPPLY2 RIPPLY3 RIT1 RIT2 RLBP1 RLF RLIM RLN1 RLN3 RMDN1 RMDN2 RMDN3 RMI2 RMND1 RMND5A RMND5B

Column: DataSheet3.pdf-333-RMST
Genes (45): DROSHA RNASE1 RNASE10 RNASE12 RNASE13 RNASE2 RNASE4 RNASE6 RNASE7 RNASE8 RNASE9 RNASEH1 RNASEH2A RNASEH2B RNASEH2C RNASEK RNASEL RNASET2 RND1 RND2 RND3 RNF10 RNF103 RNF103-CHMP3 RNF11 RNF111 RNF112 RNF113A RNF114 RNF115 RNF121 RNF122 RNF123 RNF125 RNF126 RNF128 RNF13 RNF130 RNF133 RNF135 RNF138 RNF139 RNF14 RNF141 RNF144A

Column: DataSheet3.pdf-334-RNF144B
Genes (43): ARK2C LTN1 OBI1 RNF145 RNF146 RNF149 RNF150 RNF151 RNF152 RNF157 RNF166 RNF167 RNF168 RNF169 RNF17 RNF170 RNF175 RNF180 RNF182 RNF183 RNF185 RNF186 RNF187 RNF19A RNF19B RNF2 RNF20 RNF207 RNF212 RNF212B RNF213 RNF214 RNF215 RNF216 RNF217 RNF220 RNF222 RNF24 RNF25 RNF26 RNF31 RNF32 RNF34

Column: DataSheet3.pdf-335-RNF38
Genes (34): MRM3 PTBP3 RNF39 RNF4 RNF40 RNF41 RNF43 RNF44 RNF5 RNF6 RNF7 RNF8 RNFT1 RNFT2 RNGTT RNH1 RNLS RNPC3 RNPEP RNPEPL1 RNPS1 ROBO1 ROBO2 ROBO3 ROBO4 ROCK1 ROCK2 ROGDI ROM1 ROMO1 ROPN1 ROPN1B ROPN1L ROR1

Column: DataSheet3.pdf-336-Unnamed_0
Genes (39): DPCD RORA RORB RORC ROS1 RP1 RP1L1 RP9 RPA1 RPA2 RPA3 RPAIN RPAP1 RPAP2 RPAP3 RPE RPE65 RPEL1 RPF1 RPF2 RPGR RPGRIP1 RPGRIP1L RPH3A RPH3AL RPIA RPL10 RPL10A RPL10L RPL11 RPL13 RPL13A RPL14 RPL15 RPL17 RPL18 RPL19 RPL21 RPL22

Column: DataSheet3.pdf-337-RPL22L1
Genes (41): RPL23 RPL23A RPL24 RPL26 RPL26L1 RPL27A RPL28 RPL29 RPL3 RPL30 RPL31 RPL32 RPL35 RPL35A RPL36 RPL36A RPL36A-HNRNPH2 RPL36AL RPL37 RPL37A RPL38 RPL39 RPL41 RPL5 RPL6 RPL7 RPL7L1 RPL8 RPL9 RPLP0 RPLP1 RPLP2 RPN1 RPN2 RPP14 RPP21 RPP25 RPP25L RPP30 RPP38 RPP40

Column: DataSheet3.pdf-338-RPRD1A
Genes (45): RPRD1B RPRD2 RPRM RPRML RPS10 RPS11 RPS12 RPS13 RPS14 RPS15 RPS16 RPS18 RPS19 RPS19BP1 RPS2 RPS20 RPS21 RPS23 RPS24 RPS25 RPS26 RPS27 RPS27A RPS27L RPS28 RPS29 RPS3 RPS3A RPS4X RPS4Y1 RPS4Y2 RPS5 RPS6 RPS6KA1 RPS6KA2 RPS6KA3 RPS6KA4 RPS6KA5 RPS6KA6 RPS6KB2 RPS6KC1 RPS6KL1 RPS7 RPS8 RPS9

Column: DataSheet3.pdf-339-RPSA
Genes (42): CNOT9 METTL25B RPSA2 RPTOR RPUSD1 RPUSD2 RPUSD3 RPUSD4 RRAD RRAGA RRAGB RRAGC RRAGD RRAS RRAS2 RRBP1 RREB1 RRM1 RRM2 RRM2B RRN3 RRP1 RRP12 RRP15 RRP1B RRP7A RRP8 RRP9 RRS1 RS1 RSAD1 RSAD2 RSBN1 RSBN1L RSF1 RSL1D1 RSL24D1 RSPH1 RSPH10B RSPH14 RSPH3 RSPH4A

Column: DataSheet3.pdf-340-RSPH6A
Genes (45): RSPH14 RSPH9 RSPO1 RSPO2 RSPO3 RSPO4 RSPRY1 RSRC1 RSRP1 RSU1 RTBDN RTEL1 RTF1 RTKN RTKN2 RTL1 RTN1 RTN2 RTN3 RTN4 RTN4IP1 RTN4R RTN4RL1 RTN4RL2 RTP1 RTP2 RTP3 RTP4 RTTN RUFY1 RUFY2 RUFY3 RUFY4 RUNDC1 RUNDC3A RUNDC3B RUNX1 RUNX1T1 RUNX2 RUNX3 RUSC1 RUSC2 RUVBL1 RWDD1 SNX29

Column: DataSheet3.pdf-341-RWDD2A
Genes (48): RWDD2B RWDD3 RXFP1 RXFP2 RXFP3 RXFP4 RXRA RXRB RXRG RYBP RYK RYR1 RYR2 RYR3 S100A10 S100A11 S100A12 S100A13 S100A14 S100A16 S100A2 S100A3 S100A5 S100A7 S100A7A S100A8 S100A9 S100B S100P S100PBP S100Z S1PR1 S1PR2 S1PR3 S1PR4 S1PR5 SAA1 SAA2 SAA4 SAAL1 SAC3D1 SACM1L SACS SAE1 SAFB SAFB2 SAG SAGE1

Column: DataSheet3.pdf-342-SALL1
Genes (46): PPP6R1 PPP6R2 PPP6R3 SALL2 SALL3 SALL4 SAMD1 SAMD10 SAMD11 SAMD12 SAMD13 SAMD14 SAMD15 SAMD3 SAMD4A SAMD4B SAMD5 SAMD7 SAMD8 SAMD9 SAMD9L SAMHD1 SAMM50 SAMSN1 SAP130 SAP18 SAP25 SAP30 SAP30BP SAP30L SAPCD2 SAR1A SAR1B SARAF SARDH SARM1 SARNP SART1 SART3 SASH1 SASH3 SASS6 SAT1 SATB1 SATB2 SAV1

Column: DataSheet3.pdf-343-SAXO1
Genes (35): MSMO1 P3H4 SAXO2 SAYSD1 SBDS SBF1 SBF2 SBK1 SBK2 SBK3 SBNO1 SBNO2 SBSN SBSPON SC5D SCAF1 SCAF11 SCAF4 SCAF8 SCAI SCAMP1 SCAMP2 SCAMP3 SCAMP4 SCAMP5 SCAND1 SCAND3 SCAP SCAPER SCARA3 SCARA5 SCARB1 SCARB2 SCARF1 SCARF2

Column: DataSheet3.pdf-344-SCARNA9
Genes (47): SCART1 SCCPDH SCD SCD5 SCEL SCFD1 SCFD2 SCG2 SCG3 SCG5 SCGB1A1 SCGB1C1 SCGB1D1 SCGB1D2 SCGB1D4 SCGB2A1 SCGB2A2 SCGB3A1 SCGB3A2 SCGN SCHIP1 SCIMP SCIN SCLT1 SCLY SCMH1 SCML1 SCML2 SCML4 SCN10A SCN11A SCN1A SCN1B SCN2A SCN2B SCN3A SCN3B SCN4A SCN4B SCN5A SCN7A SCN8A SCN9A SCNN1A SCNN1B SCNN1D SCNN1G

Column: DataSheet3.pdf-345-SCO1
Genes (43): CWC27 ENTR1 SCO2 SCOC SCP2 SCPEP1 SCRG1 SCRIB SCRN1 SCRN2 SCRT1 SCRT2 SCT SCTR SCUBE1 SCUBE2 SCUBE3 SCYL1 SCYL2 SCYL3 SDAD1 SDC1 SDC2 SDC3 SDC4 SDCBP SDCBP2 SDCCAG8 SDF2 SDF2L1 SDF4 SDHA SDHAF1 SDHAF2 SDHB SDHC SDHD SDK1 SDK2 SDR16C5 SDR39U1 SDR42E1 SDR9C7

Column: DataSheet3.pdf-346-SDS
Genes (47): SDSL SEBOX SEC11A SEC11C SEC13 SEC14L1 SEC14L2 SEC14L3 SEC14L4 SEC14L5 SEC14L6 SEC16A SEC16B SEC22A SEC22B SEC22C SEC23A SEC23B SEC23IP SEC24A SEC24C SEC24D SEC31A SEC31B SEC61A1 SEC61A2 SEC61B SEC61G SEC62 SEC63 SECISBP2 SECISBP2L SECTM1 SEH1L SEL1L SEL1L2 SEL1L3 SELE SELENOI SELENOK SELENOM SELENOO SELENOS SELENOT SELENOV SELP SELPLG

Column: DataSheet3.pdf-347-SEMA3A
Genes (33): SELENON SELENOP SEMA3B SEMA3C SEMA3D SEMA3E SEMA3F SEMA3G SEMA4A SEMA4B SEMA4C SEMA4D SEMA4F SEMA4G SEMA5A SEMA5B SEMA6A SEMA6B SEMA6C SEMA6D SEMA7A SEMG1 SEMG2 SENP1 SENP2 SENP3 SENP5 SENP6 SENP7 SENP8 SEPHS1 SEPHS2 SEPSECS

Column: DataSheet3.pdf-348-SEPT7P2
Genes (45): MSRB1 SELENOW SERAC1 SERBP1 SERF2 SERGEF SERHL2 SERINC1 SERINC2 SERINC3 SERINC4 SERINC5 SERP1 SERP2 SERPINA1 SERPINA10 SERPINA12 SERPINA3 SERPINA4 SERPINA5 SERPINA6 SERPINA9 SERPINB1 SERPINB11 SERPINB12 SERPINB13 SERPINB2 SERPINB5 SERPINB6 SERPINB7 SERPINB8 SERPINB9 SERPINC1 SERPIND1 SERPINE1 SERPINE2 SERPINE3 SERPINF1 SERPINF2 SERPING1 SERPINH1 SERPINI1 SERPINI2 SERTAD1 SERTAD2

Column: DataSheet3.pdf-349-SERTAD3
Genes (49): KMT5A SERTAD4 SERTM1 SESN1 SESN2 SESN3 SESTD1 SET SETBP1 SETD1A SETD1B SETD2 SETD3 SETD4 SETD5 SETD6 SETD7 SETD9 SETDB1 SETDB2 SETMAR SETX SEZ6 SEZ6L SEZ6L2 SF1 SF3A1 SF3A2 SF3A3 SF3B1 SF3B2 SF3B3 SF3B4 SF3B5 SF3B6 SFI1 SFMBT1 SFMBT2 SFPQ SFRP1 SFRP2 SFRP4 SFRP5 SREK1 SREK1IP1 SRSF1 SRSF10 SRSF11 SUGP1

Column: DataSheet3.pdf-350-SFRS13B
Genes (47): ARHGEF26 PEAK1 PNISR POMK PRAG1 RSKR SCAF11 SCAF4 SFSWAP SFT2D1 SFT2D2 SFT2D3 SFTA2 SFTPA1 SFTPA2 SFTPB SFTPC SFTPD SFXN1 SFXN2 SFXN3 SFXN4 SFXN5 SGCA SGCD SGCE SGCG SGCZ SGIP1 SGK1 SGK2 SGK3 SGMS1 SGMS2 SGO1 SGO2 SGPL1 SGPP1 SGPP2 SRSF3 SRSF4 SRSF5 SRSF6 SRSF7 SRSF8 SRSF9 SUGP2

Column: DataSheet3.pdf-351-SGSM1
Genes (49): MNMIP1 SGSM2 SGSM3 SGTA SGTB SH2B1 SH2B2 SH2B3 SH2D1A SH2D1B SH2D2A SH2D3A SH2D3C SH2D4A SH2D4B SH2D5 SH2D6 SH2D7 SH3BGR SH3BGRL SH3BGRL2 SH3BGRL3 SH3BP1 SH3BP2 SH3BP4 SH3BP5 SH3BP5L SH3D19 SH3GL1 SH3GL2 SH3GL3 SH3GLB1 SH3GLB2 SH3KBP1 SH3PXD2A SH3PXD2B SH3RF1 SH3RF2 SH3RF3 SH3TC1 SH3TC2 SH3YL1 SHANK1 SHANK2 SHANK3 SHARPIN SHB SHBG SHC1

Column: DataSheet3.pdf-352-SHC2
Genes (47): SHC3 SHC4 SHCBP1 SHCBP1L SHD SHE SHF SHH SHISA2 SHISA3 SHISA4 SHISA5 SHISA6 SHISA7 SHISA9 SHKBP1 SHMT1 SHMT2 SHOC2 SHOX2 SHPK SHPRH SHQ1 SHROOM1 SHROOM2 SHROOM3 SHROOM4 SHTN1 SIAE SIAH1 SIAH2 SIAH3 SIDT1 SIDT2 SIGIRR SIGLEC1 SIGLEC10 SIGLEC12 SIGLEC14 SIGLEC15 SIGLEC16 SIGLEC5 SIGLEC6 SIGLEC8 SIGLEC9 SIGLECL1 SIK1

Column: DataSheet3.pdf-353-SIK2
Genes (46): MTREX PMEL SIK3 SIKE1 SIL1 SIM1 SIM2 SIMC1 SIN3A SIN3B SIPA1 SIPA1L1 SIPA1L2 SIPA1L3 SIRPA SIRPB1 SIRPB2 SIRPD SIRPG SIRT1 SIRT2 SIRT3 SIRT4 SIRT5 SIRT6 SIRT7 SIT1 SIVA1 SIX1 SIX2 SIX3 SIX4 SIX5 SIX6 SKA1 SKA3 SKAP1 SKAP2 SKI SKIC2 SKIDA1 SKIL SKOR1 SKOR2 SKP1 SKP2

Column: DataSheet3.pdf-354-SLA
Genes (48): SLA2 SLAIN1 SLAIN2 SLAMF1 SLAMF6 SLAMF7 SLAMF8 SLAMF9 SLC10A2 SLC10A3 SLC10A4 SLC10A5 SLC10A6 SLC10A7 SLC11A1 SLC11A2 SLC12A1 SLC12A2 SLC12A3 SLC12A4 SLC12A5 SLC12A6 SLC12A7 SLC12A8 SLC12A9 SLC13A1 SLC13A2 SLC13A3 SLC13A4 SLC13A5 SLC14A1 SLC14A2 SLC15A1 SLC15A2 SLC15A3 SLC15A4 SLC15A5 SLC16A1 SLC16A10 SLC16A11 SLC16A12 SLC16A13 SLC16A14 SLC16A2 SLC16A3 SLC16A4 SLC16A5 SLC16A7

Column: DataSheet3.pdf-355-SLC16A8
Genes (47): SLC16A9 SLC17A1 SLC17A2 SLC17A3 SLC17A4 SLC17A5 SLC17A6 SLC17A7 SLC17A8 SLC17A9 SLC18A1 SLC18A2 SLC18A3 SLC19A1 SLC19A2 SLC19A3 SLC1A1 SLC1A2 SLC1A3 SLC1A4 SLC1A5 SLC1A6 SLC1A7 SLC20A1 SLC20A2 SLC22A1 SLC22A10 SLC22A11 SLC22A12 SLC22A13 SLC22A14 SLC22A15 SLC22A16 SLC22A17 SLC22A2 SLC22A23 SLC22A24 SLC22A25 SLC22A3 SLC22A31 SLC22A4 SLC22A5 SLC22A6 SLC22A7 SLC22A8 SLC23A1 SLC67A1

Column: DataSheet3.pdf-356-SLC23A2
Genes (47): SLC23A3 SLC24A1 SLC24A2 SLC24A3 SLC24A4 SLC25A1 SLC25A10 SLC25A11 SLC25A12 SLC25A13 SLC25A14 SLC25A15 SLC25A16 SLC25A17 SLC25A18 SLC25A19 SLC25A2 SLC25A20 SLC25A21 SLC25A22 SLC25A24 SLC25A25 SLC25A26 SLC25A27 SLC25A28 SLC25A29 SLC25A3 SLC25A30 SLC25A31 SLC25A32 SLC25A33 SLC25A34 SLC25A35 SLC25A36 SLC25A37 SLC25A38 SLC25A39 SLC25A4 SLC25A40 SLC25A41 SLC25A42 SLC25A43 SLC25A44 SLC25A45 SLC25A46 SLC25A47 SLC8B1

Column: DataSheet3.pdf-357-SLC25A48
Genes (47): SLC25A51 SLC25A53 SLC26A1 SLC26A11 SLC26A2 SLC26A3 SLC26A4 SLC26A5 SLC26A6 SLC26A7 SLC26A8 SLC26A9 SLC27A1 SLC27A2 SLC27A3 SLC27A4 SLC27A5 SLC27A6 SLC28A1 SLC28A3 SLC29A1 SLC29A2 SLC29A3 SLC29A4 SLC2A1 SLC2A10 SLC2A11 SLC2A12 SLC2A13 SLC2A14 SLC2A2 SLC2A3 SLC2A4 SLC2A4RG SLC2A5 SLC2A6 SLC2A7 SLC2A8 SLC2A9 SLC30A1 SLC30A10 SLC30A2 SLC30A3 SLC30A4 SLC30A5 SLC30A6 SLC30A7

Column: DataSheet3.pdf-358-SLC30A8
Genes (48): SLC30A9 SLC31A2 SLC32A1 SLC33A1 SLC34A1 SLC34A2 SLC34A3 SLC35A1 SLC35A2 SLC35A3 SLC35A4 SLC35B1 SLC35B2 SLC35B3 SLC35B4 SLC35C1 SLC35D1 SLC35D2 SLC35D3 SLC35E1 SLC35E2B SLC35E3 SLC35E4 SLC35F1 SLC35F2 SLC35F3 SLC35F4 SLC35F5 SLC35G1 SLC35G4 SLC35H1 SLC36A1 SLC36A2 SLC36A3 SLC36A4 SLC37A1 SLC37A2 SLC37A3 SLC37A4 SLC38A1 SLC38A10 SLC38A11 SLC38A2 SLC38A3 SLC38A4 SLC38A5 SLC38A6 SLC38A7

Column: DataSheet3.pdf-359-SLC38A8
Genes (48): SLC38A9 SLC39A1 SLC39A10 SLC39A11 SLC39A12 SLC39A13 SLC39A14 SLC39A3 SLC39A4 SLC39A6 SLC39A7 SLC39A8 SLC39A9 SLC3A1 SLC3A2 SLC40A1 SLC41A1 SLC41A2 SLC41A3 SLC43A1 SLC43A2 SLC43A3 SLC44A1 SLC44A2 SLC44A3 SLC44A4 SLC44A5 SLC45A1 SLC45A2 SLC45A3 SLC45A4 SLC46A1 SLC46A2 SLC46A3 SLC47A1 SLC47A2 SLC48A1 SLC4A1 SLC4A10 SLC4A11 SLC4A1AP SLC4A2 SLC4A3 SLC4A4 SLC4A5 SLC4A7 SLC4A8 SLC4A9

Column: DataSheet3.pdf-360-SLC50A1
Genes (45): SLC51A SLC52A3 SLC5A1 SLC5A10 SLC5A11 SLC5A12 SLC5A2 SLC5A3 SLC5A4 SLC5A5 SLC5A6 SLC5A7 SLC5A8 SLC5A9 SLC6A1 SLC6A11 SLC6A12 SLC6A13 SLC6A14 SLC6A15 SLC6A17 SLC6A18 SLC6A19 SLC6A2 SLC6A20 SLC6A3 SLC6A4 SLC6A5 SLC6A6 SLC6A7 SLC6A8 SLC6A9 SLC7A1 SLC7A10 SLC7A11 SLC7A13 SLC7A14 SLC7A2 SLC7A3 SLC7A4 SLC7A5 SLC7A6 SLC7A6OS SLC7A7 SLC7A8

Column: DataSheet3.pdf-361-SLC7A9
Genes (43): NHERF1 NHERF2 SLC8A1 SLC8A2 SLC8A3 SLC8B1 SLC9A1 SLC9A2 SLC9A3 SLC9A4 SLC9A5 SLC9A6 SLC9A7 SLC9A8 SLC9A9 SLC9B1 SLC9B2 SLC9C1 SLC9C2 SLCO1A2 SLCO1B1 SLCO1B3 SLCO1C1 SLCO2A1 SLCO2B1 SLCO3A1 SLCO4A1 SLCO4C1 SLCO5A1 SLCO6A1 SLF1 SLFN11 SLFN12 SLFN12L SLFN13 SLFN14 SLFN5 SLFNL1 SLIRP SLIT1 SLIT2 SLIT3 SLITRK1

Column: DataSheet3.pdf-362-SLITRK2
Genes (44): PRELID3A PRELID3B SLITRK3 SLITRK4 SLITRK5 SLK SLMAP SLN SLTM SLU7 SLX1A SLX1B SLX4 SLX4IP SMAD1 SMAD2 SMAD3 SMAD4 SMAD5 SMAD6 SMAD7 SMAD9 SMAGP SMAP1 SMAP2 SMARCA1 SMARCA2 SMARCA4 SMARCA5 SMARCAD1 SMARCAL1 SMARCB1 SMARCC1 SMARCC2 SMARCD1 SMARCD2 SMARCD3 SMARCE1 SMC1A SMC1B SMC2 SMC3 SMC4 SMC5
